Paper: PMC5478267
Gene lists read by software from the paper's tables and supplementary files (Rummagene). Names were converted to human gene symbols, whatever the organism studied; row order is not kept.

Column: elife-24767-fig2-data1.docx-0-Protein
Caption: PRKAR2B in maturing erythroid cells (C) that was confirmed using immunoblotting (D). Please see **Figure 2—source data 1**  Change in the mitochondrial expression of AKAP10 during erythroid maturation.The increase in AKAP10 (NP_064305) mitochondrial expression is listed in log2 scale. These data are depicted in the heat map in Figure 2C. PRKAR2B and other controls were as previously shown in Figure 1C and Figure 1—source data 1.DOI: http://dx.doi.org/10.7554/eLife.24767.006
Genes (6): AKAP10 MRPL18 MRPS11 PRKAR2B TIMM22 TOMM6

Column: elife-24767-fig1-data1.docx-0-Protein
Caption: MEL cells but not several housekeeping proteins is presented in logarithmic scale. Please see **Figure 1—source data 1**  Changes in the mitochondrial expression of selection erythroid and housekeeping mitochondrial proteins.Changes in the expression of proteins together with their accession numbers are shown in log2 scale. These data are depicted in the heat map in Figure 1C.DOI: http://dx.doi.org/10.7554/eLife.24767.004
Genes (19): ABCB10 ALAS2 ATP5IF1 CPOX FECH MRPL18 MRPL32 MRPS11 MRPS18A PPOX PRKACA PRKACB PRKAR1A PRKAR2A PRKAR2B TIMM17B TIMM22 TOMM22 TOMM6
